Paper: PMC10273745
Gene lists read by software from the paper's tables and supplementary files (Rummagene). Names were converted to human gene symbols, whatever the organism studied; row order is not kept.

Column: 13195_2023_Article_1244.pdf-3-Nearest
Genes (9): LCORL FAM171A2 SETD1A GRN MAF CLU WNT3 CRHR1 BCKDK

Column: 13195_2023_Article_1244.nxml--Unnamed_12
Caption: 5%, after Bonferroni correction for the number of lead variants for both disorders (Table **2**)  Lead variants for ADRD or PD associated with both disorders at a family-wise error rate of 5%. Odds ratios and p-values for AD (from Kunkle et al.) are also included as a sensitivity analysis. A1 = effect allele; A2 = non-effect allele; OR = odds ratio; PPshared/distinct = posterior probability that the two disorders share the same causal variant/have two distinct causal variants at the locus according to colocalization analysis. rs199526 was chosen as an LD proxy (r2 = 0.911 in TopLD) of the true ADRD lead variant, rs199515, which was not available in the PD summary statistics. For ADRD, odds ratios and p-values are from the full 788,989 participants where available (i.e., for ADRD lead variants, aside from the LD proxy rs199526) and from the 487,511 participants with genome-wide summary statistics otherwise (i.e., for the PD lead variants and rs199526)LCORLCLUSETD1ABCKDKMAFGRNFAM171A2LINC02210-CRHR1WNT3
Genes (9): SETD1A MAF CLU WNT3 GRN FAM171A2 LINC02210-CRHR1 LCORL BCKDK
